Gene lists read by software from the paper's tables and supplementary files (Rummagene). Names were converted to human gene symbols, whatever the organism studied; row order is not kept.

Genes (7): BLVRB DNAJB4 G6PD HMOX1 SRXN1 TRAFD1 TXNRD1
Column: 41598_2017_Article_1643.nxml--Acronym
Caption: FITExP analysis was used to identify the main proteins regulated from RAPTA-EA treatment (Table **2**)  Proteins significantly regulated following RAPTA-EA treatment determined from FITExP analysis of MCF-7 and MDA-MB-231 cellsHSPA 1A/1BHMOX1TRAFD1SRXN1TXNRD1DNAJB4BLVRBG6PD

Paper: PMC5431558
